Source: Rummagene, which extracts columns of genes from supplementary tables. Genes are given as human symbols even where the study used another organism, and not in the table's order.

Genes (22): CDC42, COPZ1, CSK, DDX3X, DICER1, EIF2S3, FBXL2, HAMP, JAK1, LTB, MAP2K7, NFKB2, NUAK2, PI4KA, PPIA, SLC12A4, SLC12A5, TBXA2R, TRAF2, VAPA, VAPB, VRK1
Column: embor2009223.nxml--Gene
Caption: the list of cellular components that are implicated in HCV replication is still growing (**Table 1**)  Cellular factors with potential roles in hepatitis C virus replicationHAMPLTBTBXA2RVAPANUAK2TRAF2VRK1MAP2K7RelAVAPBNFKB2DICER1JAK1SLC12A5FBXL2SLC12A4PI4KADDX3XPPIAEIF2S3CSKCDC42COPZ1

Paper: PMC2775186
